Paper: PMC5736730
Source: Rummagene, which extracts columns of genes from supplementary tables. Genes are given as human symbols even where the study used another organism, and not in the table's order.

Column: 41598_2017_17999_MOESM10_ESM.xlsx-Sheet1-Supplementary_Table_S9_Commonly_altered_genes_among_3xTg-AD-H_mouse_cortex_temporal_and_frontal_cortices_in_AD_patients
Caption: only temporal, 1 with only frontal, and 2 with both (Fig. 1e, Supplementary Table **S9**)  Supplementary Table S9
Genes (17): GSN, NPTX2, IGSF9B, KCNF1, EGR3, EGR4, WDR11, PCSK1, CCKBR, FOSL2, OPALIN, HOMER1, ATOSA, NPTX1, NET1, VEGFA, HPS3

Column: 41598_2017_17999_MOESM9_ESM.xlsx-Sheet1-Supplementary_Table_S8_Commonly_altered_genes_among_AppNL-G-F_NL-G-F_mouse_cortex_temporal_and_frontal_cortices_in_AD_patients
Caption: 3 with only frontal, and 5 with both cortical areas (Fig. 1e, Supplementary Table **S8**)  Supplementary Table S8
Genes (61): HLA-DMA, RASGRP3, SYNGR2, LY86, ST8SIA6, TLN1, IL13RA1, WASF2, SLC14A1, CTSH, NPC2, CX3CR1, TGFBR2, AQP4, TPPP3, HLA-A, ARHGEF10, CSF1R, MSN, ITPKB, TCN2, RPL27A, SLC44A1, CSF1, SLCO2B1, RPL13, CLDN11, PMP22, VIM, TMEM176B, LIG4, MPEG1, GRIK1, PHYHD1, LILRB4, PLCE1, SH3RF2, B2M, ANXA3, PADI2, ARRDC4, NFE2L2, CMTM3, EPHX4, PLXDC2, FXYD1, CD37, CD74, PLXNB2, CD9, INPP5D, RGS10, S100B, GFRA2, TF, GFAP, HEXA, TGFBR1, LAMP2, CTSS, ENTPD1

Column: 41598_2017_17999_MOESM5_ESM.xlsx-Sheet1-Supplementary_Table_S4_List_of_eligible_genes_exhibiting_significantly_altered_expression_in_human_frontal_cortex
Caption: (log2) > 6.64, a fold change ≥ 1.2 or ≤−1.2) (Supplementary Tables S3 and **S4**)  Supplementary Table S4
Genes (233): FUNDC1, RPL13A, GAD2, NUS1, CLUL1, TIMMDC1, PCSK1, LGI2, AGT, MOCS2, AHNAK, SPRED1, ANO3, PHYHD1, ZNF615, CNDP1, UBL3, GGCT, GRIN2B, TFDP1, RBM11, MRPL42, GSTT2, CYP46A1, LDHA, TIMM23B, ADCYAP1, PVALB, LMOD1, GLIPR1, HIGD1A, MLF2, OR2L13, KCNA3, CHIC1, NPTX2, ORAI2, RALB, TIMM22, RWDD2B, NRSN1, ZMAT2, UGDH, CCNC, ANXA6, FRMPD2, MAS1, XKR4, TMEM203, ZNF587, H4C3, ITGB4, SLN, CBX5, UBE2W, SLC25A4, KCNK1, NNAT, AEBP1, MOSPD1, H1-4, NDUFB5, TFRC, CAMK2N1, SST, TAFA2, VAMP2, NLGN1, KRT222, GABRA5, HPR, LSM3, LRRN3, NETO2, CBLN4, API5, IMPA1, SLC25A36, EHD3, ACVR1C, PCP4L1, RAB3B, RPL13, SLC25A32, DPP10, GRPEL2, TRIM22, NUPR1, PSMD10, CHRNB2, COPS4, TSLIG3A, AHCTF1, NPIPA8, CA10, PDK3, FREM3, ZNF846, IFT80, UQCRB, SLC24A3, CLGN, TRUB2, RAB6A, CRHBP, NDUFB3, CSF1, SLC38A1, CALB1, TMEM242, ATP6V1G2, HSPA8, BMPR2, CCDC85A, UBR7, SPCS2, SEC61A2, RASGRP1, VMA12, MTPN, INA, RPL27A, KCNRG, RNF5, BGN, FAM13B, CAMK4, NDUFC2, NRN1, STEAP1B, TOR1AIP2, MRPL46, PSMC3, CMC2, STRBP, PRAF2, VCF2, DOK5, VKORC1L1, APOOL, FBXO45, TSHZ2, CDH12, RAB27B, CASD1, TTYH3, SCRN3, DNAJB4, OAZ1, GRIK1, GMPR, FIG4, CSRNP2, SYT5, ZNF25, ZFP69B, DGKE, NCALD, MT1F, PFN2, FGF9, MED31, TAC1, SEH1L, DESI1, PPME1, HEXIM1, NOP56, GDI1, EEIG2, XAF1, WIF1, RCHY1, SLC6A17, RBFOX3, PLCE1, NREP, HDGFL3, LIMK2, CNOT7, TRIM36, SIRPB2, RERG, HPCA, RNF14, PSMB5, TRAPPC3, SLC60A1, MGST3, ARL4D, HCN1, TAGLN3, CACNA2D1, TXNDC9, CTXN3, ATL3, HSPA13, SVIP, ARHGDIG, COLEC12, AKAP5, TRAPPC6B, RANBP6, ERO1A, RAP2A, ZC3H12B, SELENOT, GFRA2, CCKBR, INF2, NME5, CPLX1, PSMA4, MMD, CACNG3, GSKIP, RAB11FIP2, TAF13, DIO2, SLC7A14, GJA1, PTP4A1, PNOC, SPHKAP, RPSA, MOB4, KCNIP3, SCG2, GLRA2, NXPH1, BCAT1, OPCML, CHML

Column: 41598_2017_Article_17999.nxml--Cell_Type
Caption: to be significantly altered in late-onset AD (LOAD) patients and APP K670N/M671L/PSEN1 M146V transgenic mice2**3**  Expression of genes defined as risk factors for AD by GWAS and the immune/microglia module in cortices of AD patients and AD mouse modelsAD temporalABI3APOEBIN2CD33FRMD6GRIN2BINPP5DPLCG2PSEN1TREM2CTSCDOCK2FCER1GHCKLY86TYROBP
Genes (28): TUBB3, TUBB2A, MOG, ADGRE1, SYT1, GFAP, CORO1A, TUBB1, TUBB2B, SOX10, SLC1A2, TUBB4B, NEFL, MBP, CD68, TUBB6, RBFOX3, NEFM, SYP, ENO2, NEFH, LGALS3, S100B, SLC1A3, ITGAM, AQP4, TUBB4A, SNAP25

Column: 41598_2017_Article_17999.nxml--Gene_Symbol
Genes (16): APOE, DOCK2, BIN2, LY86, CD33, FRMD6, TYROBP, FCER1G, ABI3, INPP5D, TREM2, CTSC, GRIN2B, PSEN1, PLCG2, HCK

Column: 41598_2017_17999_MOESM4_ESM.xlsx-Sheet1-Supplementary_Table_S3_List_of_eligible_genes_exhibiting_significantly_altered_expression_in_human_temporal_cortex
Caption: average signal (log2) > 6.64, a fold change ≥ 1.2 or ≤−1.2) (Supplementary Tables **S3**)  Supplementary Table S3
Genes (1355): SLC17A7, RBFOX1, CELF5, ST8SIA6, CHRM1, PDE8A, FAM185A, RHBDD1, NUAK1, GCFC2, CTPS2, H2AC20, CA10, FRRS1, UNC13A, CDC42EP4, SEZ6L2, KMT2A, SBNO1, MPZL2, CHGB, KDSR, ANKAR, BTN3A2, DNAJC12, TGFBR2, MAPK6, ENPP5, BDNF, AZGP1, NECAB1, SMYD2, ASPA, MKX, B2M, GINM1, PPP3R1, TMEM234, TUBA8, PMP22, ANP32B, IQCK, CACYBP, ZNF487, HTR2A, TOLLIP, SLC40A1, PTPRR, CD109, JUP, STK32C, NKIRAS1, S100A10, RGS7BP, ATP6V1G2, DDAH2, LDHA, GALNT4, ARHGAP42, ALDOC, FAM25A, MCCC2, NDRG3, TAGLN3, TRIM22, PPP4R2, ST8SIA5, ADHFE1, DNM2, FGF1, SYK, HPCA, GRM5, GCNA, CRYBG3, HPS3, TNFSF10, PDK3, EVI2A, PRPSAP2, TLN1, RPH3A, HSP90AA1, ADAMTS18, CDC14A, TLR5, TMTC2, GLS, ENTPD1, KCNH3, FXYD1, SLC17A6, SPAG8, EEF2K, EPHX4, FAM107A, GABRA3, VIM, HSPB3, CDC37L1, BMP2K, TMEM123, DNAJC28, TLR3, HSPA2, FSHR, TSPAN6, ORAI2, COX15, AKAP5, PHKG1, MGME1, C1QL3, FKBP4, ACSM5, TMEM144, STEAP2, SLC4A10, ZNF766, PDE2A, CPS1, ACSS1, NET1, STX17, COA6, SGK2, CD34, TMPRSS5, H2BC9, RHOC, RNASE6, AGAP6, ANGPT1, GRIN2B, RFTN2, RFK, CX3CR1, CSF1R, GOLIM4, CFLAR, MGST3, CACNB3, PHGDH, DCLK3, NPC1, TST, OLFM1, SHANK1, PPME1, ECE1, TCEAL5, TESC, ABCG2, PER3, CTSS, ERMN, ELL2, SLC38A5, SNTB1, RYR3, SLC16A9, USP2, SLC25A13, SLC12A4, NACC1, PARP4, SCG2, GMPR, GFOD1, NFE2L2, TTF2, RGS14, STS, ANXA4, RPS8, CRHBP, NANOG, EGR4, MILR1, SYNJ2, HSPA12A, ENKUR, ATP2A2, APLNR, CCT4, TMEM209, GALNT17, KIF3A, RAB11FIP4, YJEFN3, RGS7, BMPR1B, KCNJ4, ST6GAL1, ZNF701, MYO6, ATAD2B, APLP1, ZFP36L1, GPR37, MYLK, DPP6, FMNL3, NGDN, LNX1, NAPEPLD, MSN, MED31, SASS6, FBXL2, SLC39A10, CCDC50, ANKFN1, IGSF9B, ADD3, SIGLEC8, OAZ1, CD74, NAGA, CXCL12, RFFL, CAVIN2, BRINP2, ADIRF, PAM, PERP, HLA-DOA, ACTN2, ABHD4, LGR5, ZNF706, WSB2, FSD1, SLC10A5, RGN, RASGEF1A, ITPR2, KCND3, OPALIN, HLA-DPB1, PRKG2, NARS2, COX6C, FANCB, STMN2, GLRA3, RIMKLB, RBM43, ZMYND12, LRRC73, PHKA2, TMEM242, NUDT4, MRPS11, FADS2, TGFB2, VAMP3, CAMKK2, SELENBP1, IRAK4, ANXA3, PLPPR4, PLXNA1, NOP16, FBXO36, LINGO1, MOG, ETS2, ERBIN, GPR108, PRKCB, FSTL4, DDX10, NAP1L2, IL18, FBXO8, SMIM43, ID1, PLXNB3, ENC1, ADCYAP1R1, ATXN7L1, LILRB4, ENO4, RAB15, LRRTM2, SYN2, PLEKHG3, STAT5A, KLHL2, MRPL42, CCNA1, DNAJC27, BEND6, WDR47, CD226, DIO2, ZBTB37, CAVIN1, RPS6KA6, BBS1, FAM78B, RNF125, SLC25A18, SRGAP1, PBXIP1, LRRTM1, IL13RA1, LHX2, SPRED1, GABRB3, ABCC4, DNAJC5G, BTN3A1, MS4A6A, ZBTB18, ADAM28, FEM1B, CSGALNACT1, ERBB2, TPCN1, SLC30A3, SCAI, OXCT1, ATP2B2, PGBD5, NEDD1, LITAF, ALG10, PANK2, ZNF577, NECAP2, KCNH7, PGBD4, RGS10, NPY2R, CLVS2, HS6ST3, RTKN, VWF, TK2, AGAP2, ZNF184, ZNF217, FMO4, NMRK1, EFHD1, GABRG2, VCAN, FHIP1A, PCDH7, SLC44A2, PLXNB1, OXGR1, SH3RF2, CCDC77, DGLUCY, NSMCE1, COL24A1, UBE2T, RAB40B, USP40, NUP37, DERA, CTBS, CAPN3, XRCC2, CMAS, NOP56, ABRACL, RIMBP2, HAUS4, EDA2R, KRTCAP2, NETO2, TMT1A, ASCC2, HPR, SERTM1, SLC4A5, POLR2J3, CD37, ATF7IP, COPZ2, NTNG1, TTLL3, IFT74, DLG2, CNST, TTC21A, ELMOD1, CHIC1, RASGRP3, OXR1, PLCD1, DUSP19, SYNGR2, RIMS1, AHCYL2, KLK6, PAQR6, OSBPL11, PLCD3, SGK3, SSB, TMEM168, TIPE1, NRBP2, AHCYL1, INA, ADAP1, PPP2CA, MAOB, ZC3H12B, GTF2IRD2, PPWD1, TCEA3, ADA2, CHM, PIP5K1B, MCHR1, NEK7, FGFR2, PI16, SNTG2, EXOSC8, CD84, MIF4GD, DENND2A, CLCN4, TESPA1, ENDOD1, DYNC1LI1, PLSCR4, COL4A5, GABRA4, FAM111A, AASDH, NPTX2, RAPGEF5, NHLRC3, PTPRE, PRODH, FRS2, CNP, SLIT3, BCAR1, DRC8, PTHLH, FGL2, C3, DPY19L4, HOOK1, MOBP, ELAVL4, CAPN2, AQP4, SLC2A1, SLC19A3, PGAP4, ITM2A, SLC16A7, SPIN1, KMT5B, MTR, VEGFA, HOMER1, QPCT, RPP25, ZDHHC3, MANEAL, LY75, THY1, RBFOX3, RUNDC3A, GSTM4, EFNA3, FLI1, MYOM1, TMEM38A, RASGRP1, CLIP3, CDH12, PLEKHA7, CIMAP3, PTP4A3, SLC16A4, ERLIN2, TAFA1, MRPS28, CPM, IDH2, TSPAN15, NDUFAF4, CALB1, APPL2, UTRN, CCDC159, NRSN1, CNKSR3, FIBIN, HIBADH, BAMBI, CASKIN1, A2ML1, NPNT, GNG12, TCN2, RDH12, FRRS1L, MOCS2, RAB39B, GFRA2, HTR5A, TRIM54, KITLG, CACNG3, NEGR1, CDH13, APOBEC3C, SCHIP1, LAYN, NEFL, WBP2NL, MTMR10, WDR89, MMD, PHLDB1, SULT1C4, PI15, PRB3, HPRT1, DUSP3, FGF14, CNTN3, RAB34, MCU, ZNF391, KCNA2, ADIPOR2, LPAR4, SLC38A3, RPL27A, PPM1E, LZTFL1, ABCC9, GBP4, MOB1A, PCDH8, PLEKHB1, ACTR3B, AQP1, FBXO45, ZMAT1, DHRS1, SLC6A17, CTNNA3, ING2, PHYHD1, TEX9, ERMARD, H2BC21, FRMPD2, HLA-DRA, RPSA, RGS22, ADAM23, AAMDC, OCLN, ENOSF1, PHACTR1, SYTL4, TTC27, DUSP7, NOSTRIN, ATP13A4, RNF135, TPPP3, CYRIA, EPHA4, UGT8, CDKL5, INPP5A, TF, H6PD, CLDND1, FBXW7, CLTCL1, STYK1, KCNJ3, NDUFA5, AP2M1, GRIN2A, ZNF618, GRIA4, PSD2, EPHX1, NEK3, ASCC1, SAR1B, LINGO3, ITGA6, CSRP1, GAB3, MYO5C, TP53INP1, PLP1, PPP6R1, GIMAP7, INTS2, MAST3, ST18, SLC22A5, PXMP2, FAM107B, BDH2, DDR1, GNAL, ARHGAP31, ARHGAP19, LZTS1, OMA1, P2RX4, CIRBP, DOC2A, RGS4, OPN3, UBA7, PDE1B, WIPF1, ZNF251, GULP1, FBXL14, APH1A, CCDC85A, HTR1A, ID3, STRBP, CD9, TTC9B, RGS8, PCDH20, CYB5R2, PREP, CAMK4, NPTXR, FKBP1C, ATP6V1H, SLC46A3, CCNG1, KRT222, PAK1, GIMAP5, BRINP1, GLDN, GDPD2, MARK1, CD38, ADAP2, RHOBTB3, CFAP47, GDI1, ERBB3, FAXDC2, GPR52, PLCB1, H2AC8, NEMP1, CMTM6, DUSP14, MCM7, ATP2B1, DKK1, PKN2, PTTG1IP, SELENOK, MARCHF4, FAHD2A, BNIP2, FBXO7, TTYH2, NIPAL2, HTR3B, LRRC1, GJA1, ALDH2, GRP, SLC39A12, FXYD5, RREB1, CPNE4, SLCO2B1, SMPD3, DNAJB4, PAN2, SLC48A1, GALNT15, ARRDC4, MTM1, VAMP2, CPQ, SPATA6, ARG2, CDRT4, SLC16A1, PPM1K, CNGB1, MPEG1, MICA, MTARC2, MRPS30, MSC, SNRNP70, HBM, RNASE1, TXNIP, GTF3A, APBA1, SLITRK4, IREB2, BTBD8, GDAP1L1, PPFIA4, PBLD, ATP6V1E1, MINDY1, MPP7, TTPAL, FAM163B, LINGO2, CFL2, SV2B, FABP3, NUP107, ELOVL1, EFEMP1, CHORDC1, SPANXD, CABP1, STRIP2, CACNB1, HSP90B1, CCDC170, GAB1, SLC9A9, APH1B, FGF12, TSC22D2, GIMAP2, CNTRL, IFNGR1, EMP2, FAM171A2, LRTM2, ATRNL1, CCNL2, EPHA6, MPC2, KCNA1, HACD4, KIF6, ZFP69B, SLCO1A2, LIG4, ST8SIA3, TTC12, CAP2, UBQLN2, FJX1, L3MBTL3, CLVS1, FOSL2, SYNDIG1, LIFR, PON2, A2M, SFT2D2, KLHL5, MYL12A, DLGAP3, FGF13, GPT2, RPS13, GDF11, KCTD16, OTUB2, ADAMTS8, PAAF1, ZC3H15, RASAL1, CYCS, GSAP, NUS1, NBEAL1, ITPKA, CITED1, TLR1, SSPN, FRAS1, SLC18B1, GRAMD2B, DHFR2, LAMB2, LRATD1, GSN, FRMPD4, KCNAB2, RAPGEFL1, DAGLA, FAXC, PTMS, ITGB8, SLC10A7, ZFAND6, NEUROD1, PIEZO2, PPP1R1B, TMEM258, CNIH2, PADI2, TRIM38, CAMK2N1, RNF175, CHDH, RAB33A, VWA5A, C1S, CLNS1A, LIMA1, COLEC12, PTPN20, LRRC7, KCNF1, TSPYL4, ANKRD36C, ACOT11, HEXA, GRB14, HDAC1, RASGRF1, RHOBTB2, DLGAP4, LPCAT2, SCIN, GFOD2, TOB1, ZC3H8, PABPC1, TTLL4, FBXO16, DCUN1D3, GPR153, NCAPD2, ARHGAP15, UQCRFS1, SLC27A4, ERVMER34-1, KATNA1, LAMP2, ALDH1L1, B3GLCT, NRN1, GFAP, SGSH, CAMK1, AASS, TOX3, NLK, ARPC1B, CEP128, MID1IP1, ATOH7, SPX, SMAD9, CAT, SLC35D2, SEMA5B, EPHX2, APOBEC3G, SYT13, TSPAN33, NSMCE4A, CEP19, STXBP3, MLF2, DMAC2, KCTD1, PLD2, HEPACAM, TMEM138, FOLH1, MAN2A1, SNX10, LIX1, DNHD1, TXNDC9, REEP3, ARHGAP17, PAX6, TLR7, FGD4, PLLP, ACSBG1, PIP5K1C, C2CD2L, DLEC1, FNDC9, CFAP91, SP1, CDK5, SYNJ1, ADPRM, DSC2, NCALD, SLC15A3, PAN3, PSAT1, RGS9, BCL11A, NDUFS8, GGCT, MAL2, GASK1B, GLRB, PDP1, BTK, ACSF2, ASPH, PTGER3, NRXN3, PAH, KCNJ6, MAGT1, KCTD4, SREBF1, ARPP19, RPL18A, CDH23, SH3TC2, RAP1B, ZNF730, RTTN, STX1A, CALN1, HSPB8, METTL3, LY86, TLN2, SEMA6B, FLRT2, KCNK3, ATP6V1C1, ATL3, GPR26, CCT6B, ELOVL7, FREM3, VLDLR, ZNF518A, HLA-DMA, ELMOD2, CYP27A1, MMP17, LRIG2, NPHP3, TNS1, KCNK1, EGR3, TMED10, SERF1A, PAPLN, FRMD4B, SLC2A13, BGN, HRH2, RIN2, CELF4, CCL5, DPY19L1, THRB, PRKCZ, PIK3CG, HCN1, ITGA2, CMTM5, DESI1, AS3MT, PLCE1, UBXN2A, CEND1, LRRC4, KCNIP4, SELENOP, TRMT44, BEST1, PRELID2, NDST3, TTYH3, GPR34, ACSS3, KCNC2, SHROOM4, DAAM2, KIF3C, CDK5R2, CMTM3, AKAP7, TAF13, NEK9, SCN3A, ID4, PITPNM1, CLN5, S100B, LONRF2, PLAAT3, ZNF594, CYP4F11, RPS28, PFDN5, SLC66A3, PLTP, TFEC, H2AC18, PLEKHH1, ZNRD2, ABRAXAS1, VSTM2A, H1-2, HEG1, GPRC5B, AASDHPPT, EPB41L4B, PPP1R16B, SUCLG2, ARHGEF6, INPP4A, SCOC, TARBP1, SEPSECS, HVCN1, CMIP, STON2, NSUN2, KLF3, ZNF426, MAS1, TOM1L1, CNKSR2, PLD1, RAD51B, ATL1, VRK2, SHPK, SNX6, TIMM17A, SLC60A1, SLITRK3, HSD17B6, ZNF112, RPS17, GOLGA8A, DOK5, DOCK5, MS4A4A, LIN7A, F8, PSEN1, STK33, PTPN3, FZD6, DBI, ADGRB2, B4GALT6, MAL, MROH7, EHD3, WDR11, PRTFDC1, PCP4, SLC14A1, KIRREL3, SLC7A14, PRKD3, MAP2, GRIA3, RASSF4, GEMIN8, DRC3, FRYL, TAFA2, PLXNB2, HILPDA, MAGEH1, MICU3, SMTN, CNTN4, RTN4RL1, CREG2, PLPPR5, CD99, CACNA2D1, TAX1BP3, POLA1, YWHAB, TMEM176B, OR4F21, SPRED2, AHNAK, NWD2, SERPINF1, TGFBR1, LGI4, ZFP36L2, CNTNAP4, MET, SPHKAP, WDR91, ZNF229, KIAA0408, ST6GALNAC2, MS4A7, DDN, BTBD3, CHRNB2, RGR, ASTE1, UBE2W, TPK1, AJAP1, ERAP1, SEC61G, ANTXR1, PRDX6, ATP5MC1, SHMT1, DNASE2, GABRA1, TAC1, RPL9, CBLN4, BBOX1, TPI1, HSD17B8, AOAH, ITGB4, CLDN11, TBXAS1, TSC22D3, MTUS1, PTPRO, C5, RNF213, ELAVL2, ITPKB, IL11RA, BMPR2, CYP20A1, TPGS2, MAP3K1, WNT10B, HLA-A, ASPDH, HLA-DPA1, DLG4, ALPK1, ADCYAP1, NOP53, GM2A, HSDL2, TMEM183A, ZNF429, OLFM3, FADS1, ETFA, MAPKAPK3, RALB, SPATA20, TMEM132D, STING1, ENPP2, MSI2, CYBRD1, SAMD12, CDS1, KCNIP3, ENTREP1, LGI2, GPR22, CCDC184, AP1AR, WASF2, DSTN, CENPN, HLA-DMB, GSTM3, FILIP1L, FAM3C, FAM162B, SVOP, POT1, NBPF15, IL6ST, DBX2, ABCB1, HAUS1, RAB6A, GFM2, GABBR2, HAVCR2, KLHDC10, CCKBR, EIF4B, LIPA, CRTAP, ARHGEF10, TMEM63A, DLGAP2, GSTK1, ATIC, FKBP11, PLXNA4, DUSP8, NUDT12, DNALI1, NDRG1, CERS2, NEFM, ACACB, SLC9A7, TBC1D2, EPHA5, LDB2, EIF2D, SULT2B1, CES4A, CNBP, RWDD2B, GALNT9, GSTM2, ARSD, PFKFB2, PLP2, NDE1, SYT5, THADA, HLA-F, GUCY1B1, RFX4, PSMB9, CDK5RAP3, CACNG2, SLC25A4, AP1S1, B3GAT2, NPTX1, DAZAP2, NT5DC1, NPAS2, TYMS, HADHA, CNTN5, PIK3IP1, KCND2, LAMP5, PLAAT4, NUFIP1, SCAMP1, GABRA5, SLC44A1, MSH5, PFKP, HPSE, SEMA3B, ZNF621, LPAR6, WDR49, LSM8, WLS, NPBWR1, DOCK2, LRRTM3, MEGF10, TTL, SCN3B, FUT8, MAPK1, RAET1L, RPS27L, INPP5D, MANEA, IGSF6, CNPPD1, NFATC2, CTDSP1, NLGN1, CHL1, ZNF652, ARHGAP44, RPL12, NEDD4L, GRPEL2, CTSO, CTSH, H3-5, TAF6, ANLN, NOTCH2, WDPCP, TMBIM4, RDX, TJP2, ZSCAN31, PLXNA2, C1QTNF4, MLLT11, FAM135B, AGT, MFSD1, SPA17, KCNV1, ARL14EP, OFD1, RAMP2, CD81, ROCK2, NPC2, SEPTIN4, ASPHD2, HSPH1, DDB2, SYPL1, RAP1GDS1, RLIM, SPATA13, FBLL1, RBM5, PLXDC2, CDH22, NPL, TFPT, MOSPD2, CA5B, CALCOCO2, TMCC3, XYLT1, FNBP1, NAAA, AFG2A, CHST1, TMEM220, ATOSA, LAPTM4A, ZNF619, CYP46A1
